Paper: PMC10242934 (part 4 of 9)
Gene lists read by software from the paper's tables and supplementary files (Rummagene). Names were converted to human gene symbols, whatever the organism studied; row order is not kept.

Column: 12967_2023_4211_MOESM7_ESM.xlsx-MSMB_reg_UMAP_DEG-Cluster_16
Genes (822): AASDHPPT AATF ABI2 ABL2 ACP1 ADGRV1 ADNP AFDN AGGF1 AIP AKAP9 AKIRIN2 AKR1B1 AKT3 ALDOA AMER2 ANKIB1 ANKRD12 ANKRD26 ANXA5 ARF1 ARHGAP18 ARID4A ARID4B ARIH1 ARL3 ARL4A ARL4D ARL6IP1 ARL6IP5 ARRDC3 ARV1 ASH1L ASPHD1 ASRGL1 ATAD5 ATF4 ATP2B1 ATP5F1B ATP5F1D ATP5F1E ATP5MC1 ATP5ME ATP5PF ATP5PO ATP6V1B2 ATP6V1F ATP6V1G2 ATXN7 ATXN7L3B B3GALNT2 BAZ1A BBLN BBX BEX3 BHLHE22 BICD1 BIRC5 BIRC6 BLOC1S1 BOD1L1 BRD2 BRD7 BRD9 BSG BTF3 C5orf15 C6orf62 C6orf89 CA11 CA4 CACNA2D1 CADPS CALU CAMK2B CAMK2N1 CARHSP1 CARMIL1 CASP8AP2 CBLN1 CCNB1 CCPG1 CCT2 CCT6A CD9 CDC16 CDC42BPB CDHR1 CDK1 CDK19 CDK6 CELF4 CENPF CENPH CENPU CENPV CENPW CEP70 CERS5 CFDP1 CFL2 CHD1 CHGA CHGB CHL1 CHLSN CHTOP CKAP2 CKB CLK1 CLPTM1L CLSPN CMC1 CMPK1 CNN3 CNP CNTN1 CNTNAP2 COA1 COA3 COL27A1 COMMD1 COMMD3 COMMD6 COPS2 CORO2B COX4I1 COX5B COX6A1 COX6B1 COXFA4 CPE CPLX3 CPNE1 CRABP2 CRK CRYBG3 CTDSPL2 CTSD CTTNBP2 CTTNBP2NL CUEDC2 CUL3 CWF19L2 CYCS DACH1 DBF4 DBI DCAF5 DCX DDA1 DDT DDX1 DDX21 DDX5 DEDD2 DGKB DHX15 DIPK2A DMD DMTF1 DNAJA1 DNAJB11 DNAJB9 DNAJC1 DNAL1 DNMT3A DPP7 DPY30 DPYSL3 DRAXIN DST DUSP1 DUT DYNC1I1 DYNLL1 EBF1 EBPL ECHDC2 ECHS1 ECSIT EDF1 EEF1B2 EEF1D EEF2 EFHC1 EGR1 EHMT1 EIF3D EIF3E EIF3F EIF3H EIF3J EIF3L EIF3M EIF5 ELAVL2 ELAVL3 ELOVL4 ENAH EOMES EPS8 ERGIC2 ERP44 ESF1 ETV1 EVL EXOC5 EYS EZH2 FABP5 FAM133A FAM133B FAU FEN1 FGD6 FIP1L1 FIS1 FKBP3 FRMD4B FSCN1 FTH1 FUNDC2 FXYD6 FYN FZD1 GABARAPL2 GABRA5 GABRB3 GABRG2 GADD45A GADD45GIP1 GAPDH GARRE1 GATAD1 GATAD2B GCC2 GDAP1 GDF11 GET3 GGH GLCCI1 GNB1 GNB3 GNB5 GNG5 GPBP1 GPHN GPM6A GPR155 GRHPR GRIA2 GSTO1 GSTP1 GTPBP10 H1-0 H1-10 H2AC25 H2AJ H2AX H2AZ1 HACD3 HADHA HAUS1 HBS1L HDAC2 HDGF HDHD2 HECTD4 HERC2 HES6 HIPK2 HLA-A HLTF HMGA1 HMGB1 HMGB2 HMGB3 HMGN1 HMGN2 HMGN3 HMGN5 HNRNPA0 HNRNPA2B1 HNRNPAB HNRNPH1 HNRNPL HNRNPR HNRNPUL1 HPCA HSP90AA1 HSP90B1 HSPA1A HSPA1B HSPA4 HSPA5 HSPA9 HSPB1 IDH1 IDH3G IFT20 IGBP1 ILF3 IMPDH1 IMPG2 INSM1 INTS6 INTU ISG20L2 ISOC1 ITM2B JKAMP JUN JUND KATNBL1 KCNA5 KCNIP4 KDSR KHDRBS2 KIF21A KIF22 KIF5B KLF6 KPNA2 KRAS KRIT1 KRR1 KTN1 KXD1 LAGE3 LAMTOR1 LAMTOR4 LAPTM4B LARP7 LDHA LDHB LHFPL6 LIMCH1 LIN7B LMAN1 LMNB1 LMO7 LRATD1 LRPAP1 LRRN3 LSM5 LSM6 LYRM4 MACROD2 MACROH2A1 MACROH2A2 MAD2L1 MAGI1 MAL2 MAP1B MAP1LC3B MAP4 MAPDA MAPK6 MARCKSL1 MARK3 MAX MCM3 MESD MESP1 MEST METAP2 MFAP4 MFSD11 MIF MKI67 MLLT11 MLLT3 MPP4 MRE11 MRPL28 MRPL40 MRPL42 MRPL43 MRPL47 MRPS10 MRPS11 MRPS26 MRPS33 MSI2 MSRB2 MT-ATP6 MT-CO2 MT-CO3 MT-CYB MT-ND1 MT-ND3 MT-ND4 MT-ND4L MT-ND5 MTERF1 MTF2 MXD4 MYL12A MYL6B MYO6 MZT2B N4BP2L2 NACA NALF1 NAPB NARS1 NCAPD3 NCOR2 NDFIP1 NDUFA3 NDUFA9 NDUFB1 NDUFB11 NDUFB8 NDUFS4 NELFCD NEUROD1 NFIA NFIB NFIX NIFK NIPBL NKTR NMT1 NNAT NPR3 NQO2 NR2F2 NRCAM NREP NRL NRXN1 NSD1 NSG2 NSMCE1 NUCKS1 NUDT3 NUDT4 NUSAP1 NXT1 ODC1 OS9 PAFAH1B3 PAG1 PAPSS1 PAXBP1 PCBP4 PCDH9 PCLO PCNA PCNX4 PCSK1N PDCD6IP PDIA3 PDRG1 PEG10 PET100 PEX1 PEX5L PFDN1 PFDN5 PGLS PGM2L1 PGRMC1 PGRMC2 PHACTR2 PHACTR4 PHC2 PHF20L1 PHIP PIGT PIN4 PKIA PKM PLAGL1 PMF1 PNKD PNN PNRC2 POLE3 POLR2F POLR2I POLR2K POLR2L POP7 PPDPF PPFIA2 PPIB PPP1R12A PPP1R14B PPP2R5C PPP4R3A PPP4R3B PRC1 PRCP PRDM2 PRDX1 PRDX3 PRDX4 PRDX5 PRNP PRP4K PRPF19 PRPSAP1 PRRC2B PSMA1 PSMB5 PSMC6 PSMD14 PSMD4 PSME3 PSMG2 PTGES3 PTGR3 PTHLH PTMS PTN PTP4A3 PTPRO PTRHD1 PTTG1 PWWP2A R3HDM2 RAB3IP RAB5C RABAC1 RAC1 RACK1 RALGPS2 RALYL RAMP2 RASAL2 RBFOX1 RBFOX2 RBM25 RBM48 RBMX RBP1 RBX1 RCHY1 RCN1 RDH11 RELN RERE REV3L RHEB RIMS2 RNF114 RNF145 RNF181 RNPS1 RPF1 RPL10 RPL10A RPL11 RPL12 RPL13 RPL13A RPL14 RPL15 RPL17 RPL18 RPL18A RPL19 RPL21 RPL22 RPL23 RPL23A RPL24 RPL26 RPL27 RPL27A RPL28 RPL29 RPL3 RPL30 RPL31 RPL32 RPL34 RPL35 RPL35A RPL36AL RPL4 RPL5 RPL6 RPL7 RPL7A RPL7L1 RPL8 RPL9 RPLP1 RPLP2 RPN1 RPRML RPS10 RPS11 RPS12 RPS13 RPS14 RPS15 RPS15A RPS16 RPS17 RPS18 RPS19 RPS20 RPS23 RPS24 RPS25 RPS26 RPS27A RPS29 RPS3 RPS3A RPS4X RPS4Y1 RPS5 RPS6 RPS7 RPS8 RPS9 RPSA RRAGA RSL1D1 RSPO3 RSRC1 RTN1 RXYLT1 S100A10 SAMD3 SAMD4B SCARB2 SCD5 SDCCAG8 SELENOF SELENOH SELENOK SELENOS SEMA3A SEPTIN7 SERINC1 SERPINF1 SERPING1 SET SEZ6L SFPQ SH3BGRL SIPA1L2 SLC12A2 SLC25A3 SLC25A36 SLC25A6 SLC29A4 SLC38A1 SLC39A1 SLC39A10 SLC8A1 SMARCA5 SMARCC2 SMARCD3 SMC2 SMC4 SMDT1 SMIM20 SMIM26 SMIM30 SMOC1 SNAP25 SNRPB SNRPD2 SNRPF SNTB2 SNU13 SOD1 SON SPAG16 SPATS2L SPCS2 SRGAP3 SRI SRPK1 SRRM3 SRRM4 SRSF10 SRSF2 SRSF7 SSBP3 SSNA1 SSR2 SSR4 SSTR2 STARD7 STARD9 STMN2 STMN3 STOM STUB1 STX3 SUPT16H SURF6 SVBP SWI5 SYNCRIP SYNE2 SYT4 SYTL4 TAF11 TAF7 TAFA4 TBCB TBCC TBR1 TCEA2 TCEAL4 TCEAL8 TDRD9 TERF1 TESC TFRC TGOLN2 TIGAR TIMM10 TLE5 TLK2 TMED4 TMEM106C TMEM147 TMEM203 TMEM219 TMEM243 TMEM258 TMEM38B TMPO TMSB10 TMSB4X TMUB2 TMX2 TNRC6B TOMM22 TOP2A TP53BP1 TPI1 TPT1 TPX2 TRA2A TRA2B TRAK2 TRAPPC4 TRIM36 TRIM44 TSC22D1 TSHZ3 TSPAN13 TSPAN3 TSPYL1 TTC5 TTF1 TTR TUBA1A TUBA1B TUBB2A TUBB2B TUBB4B TULP1 UBA52 UBE2A UBE2C UBE2M UBE2N UBE2R2 UBE2S UBE2T UBXN1 UFC1 UGCG ULK3 UNC119 UNCX UQCR10 UQCRB UQCRH UQCRQ USF2 USP16 USP3 USP34 UTP6 UXT VAT1 VDAC1 VPS13C VPS28 VPS29 VPS35 VRK3 WAPL WDR13 WDR45B WTAP YIPF3 YTHDC2 YWHAE ZBED11 ZBTB18 ZC2HC1A ZC3H11A ZC3H14 ZFAND6 ZFHX4 ZIC1 ZIC4 ZMAT5 ZMYM5 ZNF292 ZNF326 ZNF385B ZNF385D ZNF428 ZNHIT1 ZSWIM7 ZWINT

Column: 12967_2023_4211_MOESM7_ESM.xlsx-MSMB_reg_UMAP_DEG-Cluster_17
Genes (753): ABAT ABHD14A ABHD17A ABI1 ACTB ACTL6B ACYP2 ADD3 ADGRG1 ADI1 AGPAT3 AGPAT5 AHCYL1 AHI1 AIF1L AKAP9 AKIRIN2 AKR1B1 ALDH1A1 ALDH1L1 ALDH2 ALDH6A1 ALDOC ANAPC13 ANK2 ANXA5 ANXA7 AP1S2 AP3S1 AP4M1 APC APOD APOE AQP4 ARGLU1 ARHGAP21 ARID1A ARID4A ARID4B ARL4D ARL6IP1 ARMH4 ATAD5 ATP1A2 ATP1B2 ATP2B1 ATP5F1A ATP5ME ATP5MG ATP5MJ ATP5PF ATP6V0B ATP6V1B2 ATP6V1F ATP6V1G1 B2M B3GALNT2 BAALC BARHL1 BCAN BCAS1 BCHE BEX1 BEX2 BICD1 BLM BMP7 BNIP3 BRI3 BSG BTBD1 BTF3 BTG1 C11orf58 C11orf96 C1QL1 C1QTNF3 CA2 CA4 CAB39L CACNA2D1 CADM1 CADM2 CADM4 CADPS CALM1 CALM2 CARHSP1 CBLN1 CBR1 CBX1 CBX3 CCDC80 CCND2 CCNI CD24 CD59 CD63 CD81 CD9 CD99 CDC42EP4 CDC50A CDK2AP2 CDK6 CEBPD CELF1 CELF4 CFL1 CHCHD10 CHD4 CHD6 CHD7 CHGA CHGB CIRBP CKB CLDN10 CLIC4 CLU CMC1 CMSS1 CNN3 CNOT7 CNP CNTNAP2 COIL COL27A1 COMMD3 COMMD6 COMT COTL1 COX7A2 COXFA4 CPE CPLX3 CRABP2 CREB5 CRYAB CRYL1 CSRP1 CST3 CTNNA1 CTNND2 CTSD CTXND1 CXADR CXXC5 DACH1 DAO DBI DCAF7 DDAH1 DDAH2 DDR1 DDX1 DDX24 DDX31 DDX46 DDX5 DEK DENND5A DHPS DKK3 DNAJB6 DNER DNM3 DNMT1 DPYSL2 DRAXIN DSEL DST DTNA DYNC1I1 DYNC2I1 DYNLT1 EBF1 ECRG4 EEF1A2 EIF3L EIF4A2 ELOF1 EMID1 ENDOG ENDOV ENHO ENO1 EOMES EPS15 ERGIC3 ERH ERICH1 ERV3-1 ESF1 FABP5 FABP7 FAIM2 FAM107A FAM133B FAM171B FAM181B FAM89A FBLN1 FEZ1 FEZ2 FGF1 FGF12 FIS1 FKBP3 FOS FOSB FTH1 FTL FXYD1 GABARAPL2 GABBR1 GABRA2 GABRB3 GABRG2 GADD45B GADD45G GADD45GIP1 GATM GCSH GFAP GJA1 GLRX5 GLUD1 GLUL GNAI2 GNAS GNB3 GNB5 GNG5 GNG7 GOLIM4 GPATCH8 GPM6A GPM6B GPR137B GPR155 GPR37L1 GPRC5B GRIA1 GRIA4 GRID2 GRM3 GSN GSTM3 GSTP1 GYG1 H2AZ1 H3-3A H3-3B H4C3 HACD3 HADHB HAPLN2 HDAC2 HEPACAM HEPN1 HERC2 HLA-A HLA-B HLA-C HLTF HMGB1 HMGB2 HMGB3 HMGCR HMGCS1 HMGN1 HMGN2 HMGN3 HNRNPA0 HNRNPA1 HNRNPC HNRNPDL HNRNPK HNRNPR HOOK2 HOPX HSDL2 HSPA2 HTRA1 ID2 ID4 IDI1 IER2 IER3IP1 IFI6 IFITM3 IK IL17D IL6ST ILF2 IP6K2 ISG15 ITGAV ITGB8 ITM2A ITM2B ITM2C ITPK1 ITPR2 JAM2 JKAMP JOSD2 JPT1 JUN JUND KAT2B KAZN KCNA5 KCNJ10 KCNJ16 KIF5A KIF5C KLF6 KLHDC2 KLHL23 KMT2E KRIT1 LAMP1 LAMP2 LCAT LDHB LEMD1 LGALS1 LGALS3 LHX1 LIFR LIMD2 LMAN1 LMO7 LPIN2 LRP1 LRRC8A LRRN3 LSAMP LSM4 LSM5 LUC7L3 MAB21L1 MACROH2A1 MACROH2A2 MAP1A MAP1B MAPK10 MARCKS MARCKSL1 MBD2 MBD4 MBP MDK MED19 MEST METRN MEX3A MFAP1 MFAP4 MGST1 MGST3 MIDN MIS18BP1 MKRN1 MLC1 MLLT11 MLLT3 MOBP MORF4L1 MORF4L2 MPDZ MRFAP1 MRPL32 MRPS5 MSMO1 MSN MT-ATP6 MT-ATP8 MT-CO1 MT-CO2 MT-CO3 MT-CYB MT-ND1 MT-ND2 MT-ND3 MT-ND4 MT-ND4L MT-ND5 MT1E MT2A MT3 MTDH MTF2 MXI1 MXRA7 MYL12B MYT1L N4BP2L2 NACA NALF1 NAV1 NCAM2 NCOR2 NDRG1 NDRG2 NDRG4 NDUFB7 NDUFC2 NDUFS5 NENF NES NEUROD1 NEUROG1 NFIB NKAIN4 NKIRAS2 NME1 NNAT NONO NPAS3 NPC2 NPM1 NRCAM NREP NRN1 NRXN1 NSD1 NTRK2 OCIAD2 OGFRL1 OLFM2 OLIG1 OTX2 PAFAH1B3 PBRM1 PCBP2 PCBP4 PCDH9 PCGF5 PCLAF PCNA PDE4DIP PDGFRA PDLIM2 PDLIM3 PDLIM5 PDS5B PDZD2 PEA15 PEBP1 PET100 PFDN4 PFDN5 PGM2L1 PHACTR2 PHF11 PHF14 PHGDH PHIP PHLPP1 PHYHIPL PIK3R1 PINK1 PITPNA PKM PLAAT3 PLAGL1 PLEKHB1 PLIN3 PLLP PLP1 PLPP3 PLSCR4 PLTP PMP2 PMP22 PNISR PNN POLE3 POLR2J3 POLR2K POLR2L PON2 PPP1R14A PPP1R1B PPP2CB PPP4C PQBP1 PRDX2 PREX1 PREX2 PRKRA PRL PRMT1 PRR4 PRXL2A PSAP PSAT1 PSD3 PSMA4 PSMA7 PSMB1 PSMB3 PSMB5 PSMB7 PTGDS PTHLH PTMA PTN PTPRA PTPRE PTPRO PTPRZ1 QDPR QKI RAB31 RABAC1 RAC1 RALYL RAMP1 RAP1A RAP2A RARRES2 RASSF2 RASSF4 RBBP4 RBFOX1 RBFOX2 RBM25 RBM39 RBMX RDX RELN RGCC RHOB RHOC RIC3 RIDA RIMS1 RNF5 ROMO1 RPL10 RPL10A RPL11 RPL13A RPL19 RPL21 RPL27A RPL31 RPL32 RPL34 RPL35A RPL36 RPL36AL RPL38 RPL39 RPL4 RPL41 RPL6 RPL7 RPLP2 RPS14 RPS15 RPS15A RPS17 RPS18 RPS19 RPS20 RPS21 RPS27 RPS28 RPS29 RPS3 RPS4X RPS6KL1 RREB1 RSBN1 RSBN1L RSL24D1 RSRC2 RTF1 RTN1 S100A13 S100A16 S100A6 S100B SAMD3 SARAF SASH1 SBDS SCD SCD5 SCG3 SCG5 SCRG1 SDCBP SEC11C SEC14L1 SEC61B SEC61G SELENOM SELENOP SELENOW SEMA3A SEPTIN4 SEPTIN7 SEPTIN8 SERPINE2 SERPINI1 SEZ6 SEZ6L SEZ6L2 SF3B2 SF3B6 SFT2D1 SFXN5 SHISA4 SINHCAF SIRT2 SLAIN1 SLC1A2 SLC1A3 SLC25A33 SLC44A1 SLC4A4 SLIRP SLTM SMARCA4 SMARCB1 SMARCE1 SMC3 SMOX SNRPB2 SNRPD1 SNRPD2 SNRPE SNRPF SNRPG SNTA1 SNW1 SNX3 SON SOX11 SOX2 SOX4 SOX6 SPARC SPARCL1 SPATS2 SPOCK2 SPOCK3 SPOP SPRED1 SPTBN1 SRI SRP14 SRRM1 SRRM3 SRRM4 SRSF10 SRSF11 SRSF5 SSPN SSTR2 STK17A STMN1 STMN2 STMN4 STX3 SUMO1 SUMO2 SUMO3 SVBP SYNE2 SYP SYT11 TAF11 TAF7 TAFA4 TBCC TBR1 TCAF1 TDG TDRD9 TERF1 TERF2IP THY1 TIGAR TIMM8B TIMMDC1 TIMP1 TIMP3 TIMP4 TM2D3 TMA7 TMBIM6 TMEM230 TMEM59L TMEM91 TMEM9B TMOD2 TMSB10 TMT1A TNR TPT1 TRA2B TRIM13 TRIM36 TRMT112 TSC22D1 TSC22D4 TSPAN7 TSPO TTC3 TTF1 TTR TTYH1 TUBA1B TUBB TUBB2A TUBB2B TUBB4A TULP1 U2SURP UBE2E3 UBE2T UBL3 UBXN4 UGCG UGT8 UNC119 UQCRQ VAMP5 VEGFB VIM WASF3 WFDC1 YTHDC1 YWHAE ZBTB18 ZC3H15 ZCCHC24 ZDHHC14 ZFHX4 ZIC1 ZIC4 ZMYM2 ZNF22 ZNF462 ZNF536 ZNF618

Column: 12967_2023_4211_MOESM7_ESM.xlsx-MSMB_metab_UMAP_DEG-Cluster_0
Genes (307): AANAT ACACA ACAT2 ACLY ACO2 ACOX1 ACYP1 ACYP2 ADCY1 ADH5 ADSL ADSS2 AKT1 ALDH7A1 ALDOA ALG5 APRT ASNS ATP5F1A ATP5F1B AZIN1 B3GAT2 B3GAT3 BSG CA4 CACNA1A CALM2 CALM3 CALR CANX CASC3 CCT7 CDIPT CERK CERS6 CHRM3 CKB CLOCK CMPK1 CNOT6 CNOT7 COMT CREBBP CSNK1G2 DCK DCN DCP2 DDX6 DECR1 DEGS1 DGKB DHFR DNMT1 DPM3 DTYMK DUT ECHS1 ECI1 ECI2 EEF1B2 EIF3A EIF3B EIF3E EIF3J EIF4A1 EIF4A3 EIF4B EIF4E EIF4EBP1 EIF4G1 ELOVL2 ELOVL4 ENO2 ENOPH1 EP300 EPRS1 EXOSC6 EXOSC9 FADS1 FADS2 FBXL3 FBXL5 FBXW2 FBXW7 FDFT1 FDPS FH FHIT FTH1 GALNT1 GAPDH GATM GFPT1 GLCE GLUL GMPS GNAI1 GNAI2 GNAO1 GNAQ GNAS GNB1 GNB2 GNB3 GNB5 GNG2 GNG4 GNG5 GNPDA2 GPC2 GPC6 GPHN GPI GPX1 GSTO1 GUK1 HADH HADHA HADHB HAGH HIF1A HK1 HK2 HMGCS1 HMOX2 HNRNPD HSPA1B HSPA8 HSPB1 HSPD1 IDH1 IDH2 IDH3G IDI1 IDS IMPDH1 IMPDH2 INHBB ISYNA1 LAP3 LBR LDHA LDHB LMAN1 LONP2 LPGAT1 LPIN2 LSM6 MAOA MARCKS MAT2A ME2 MED13L MED29 MED30 MED6 MGST2 MIF MLEC MLX MPST MSMO1 MTMR4 NAGK NCOA1 NCOA2 NCOA6 NCOR2 NME3 NME4 NOP56 NUDT5 NUP50 NUP62 ODC1 P4HB PABPC1 PAFAH1B2 PAFAH1B3 PAICS PANK3 PAX6 PDE1C PDE4B PDE4D PDE6H PDK2 PFDN1 PFDN4 PGAM1 PGAP1 PGLS PGM2L1 PGP PHKB PHPT1 PIGT PIK3CA PIK3R1 PIK3R3 PIP4K2A PIP4K2B PITPNB PKM PMM1 PMVK PNPLA8 POLD3 POLE3 POLE4 POLR2B POLR2D POLR2F POLR2L POLR3K PPAT PPP1CB PPP2CB PRDX6 PRIM1 PRKACB PRKAR1A PRKAR2B PSAP PSMB4 PSMB5 PSMC5 PSMD1 PSMD11 PSMD12 PSMD3 PSPH PTEN RANBP2 RAP1A RNPS1 RPL10A RPL13 RPL14 RPL19 RPL21 RPL23A RPL26 RPL27A RPL34 RPL35A RPL37A RPL39 RPL41 RPL6 RPL7 RPLP1 RPS14 RPS17 RPS18 RPS24 RPS26 RPS27 RPS28 RPS29 RPS3A RPS4Y1 RPSA RRM1 RRM2 SAMM50 SAT1 SEC31A SEC61B SEC61G SLC25A4 SMARCD3 SMG1 SMS SNRPD3 SNRPF SPCS3 SQLE SRM SRP72 ST8SIA2 STXBP1 TBCB TIMM10 TIMM13 TIMM44 TK1 TKT TNPO1 TOMM20 TPI1 TRMT11 TUBA1A TUBA1B TUBA1C TUBB2A TUBB2B TXN TXNRD1 TYMS UGCG UROS VCAN XPO1 XRN1 YWHAB ZFP36L1

Column: 12967_2023_4211_MOESM7_ESM.xlsx-MSMB_metab_UMAP_DEG-Cluster_1
Genes (168): ACADVL ACSL3 AK1 AKT1 ALDH7A1 ALDOA ARF1 ASAH1 ATP5F1B BSG CA4 CCNC CCT2 CDIPT CERK CMPK1 CNOT2 COMT COX17 CROT CSNK1G2 DCN DECR1 DGKB DHFR ECHS1 ECI2 EEF1A1 EIF2S2 EIF3B EIF3J EIF4A1 EIF4A2 EIF4A3 EIF4B EIF4G1 ELOVL4 EXOSC5 GAPDH GGCT GLO1 GNAO1 GNAQ GNAS GNB1 GNB3 GNB5 GNG5 GPC6 GPX1 GRHPR GSPT2 GSTO1 GSTP1 HAGH HMGCS1 HMOX2 HSD17B10 HSPA1B HYAL2 IDH1 IDH2 IDH3G IMPDH1 ISYNA1 KDSR KHSRP LDHA LPCAT1 LPGAT1 LSM5 LTA4H MAN1A2 MGLL MGST2 MIF MLX NAGK NAMPT NCOA2 NCOR2 NME3 NOP56 NUDT5 NUDT9 NUP107 ODC1 PAFAH1B1 PAFAH1B3 PANK3 PAX6 PDE1C PFDN1 PGAM1 PGAP1 PGLS PGM2L1 PIGT PKM PLD3 POLE3 POLE4 POLR2C POLR2F POLR2L PPP1CB PPP2R1A PRDX6 PRKAG2 PRKAR2B PSAP PSMB5 PSMD4 PSME1 PSPH RANBP2 RBM8A RORA RPL10 RPL23A RPL26 RPL36A RPL37 RPL37A RPL38 RPL39 RPL41 RPLP0 RPLP2 RPS13 RPS2 RPS21 RPS26 RPS27 RPS28 RPS29 RPS4Y1 SAMM50 SEC23A SLC16A1 SLC6A8 SMARCD3 SMG1 SNRPF SPCS3 SRM SSR4 SUCLG1 TALDO1 TBCB TEAD1 TIMM44 TOMM40 TPI1 TRMT11 TUBA1A TUBA1C TUBB2A TUBB2B TUBB4B TXN TYMS UBA52 UGCG UPF2 VAMP2 VCAN XRN2

Column: 12967_2023_4211_MOESM7_ESM.xlsx-MSMB_metab_UMAP_DEG-Cluster_2
Genes (158): AAAS ACAA2 ACAT2 ACYP1 ADK AHCY AK2 AK3 ALDH7A1 ALG5 ALG8 CA4 CALM2 CDO1 CERK CHRM3 CKB CTNNB1 CTPS1 DCK DHFR DHPS DNMT1 DPM1 DPM2 DTYMK DUT EBP EEF1B2 EEF2 EIF3B EIF3E EIF4B EIF4EBP1 ELOVL2 ENOPH1 EP300 EXOSC8 EXOSC9 FADS1 FDPS FH GANAB GAPDH GGCT GLA GLO1 GNB3 GNG5 GPAA1 GPX4 GUSB HADH HEXB HNRNPD HPRT1 IDH1 IDH2 IDS IMPDH1 IMPDH2 ISYNA1 IVD LDHB LONP2 LPCAT1 LSM2 LSM3 LSM4 LSM5 LSM6 MAGOH MARCKS MED13L MTAP MTHFD1 MTHFD2 NCOR2 NME3 NOP56 NT5C3A NUP107 NUP37 NUP62 NUP85 P4HB PAFAH1B3 PAICS PANK3 PFDN5 PGAM1 PHGDH PHPT1 PIK3R1 PIKFYVE PLD3 PMM1 POLA1 POLA2 POLD1 POLD2 POLD3 POLE2 POLE4 POLR2B POLR3K PPAT PPP1CA PRIM1 PRIM2 PRKAG2 PSAP PSMA3 PSMA7 PSMB3 PSMC3 PSMC5 PSMD14 PSME2 PTEN RORA RPL34 RPL5 RPN1 RPN2 RPS4Y1 RRM1 RRM2 SAT1 SAT2 SEC31A SLC25A4 SLC25A5 SLC37A4 SLC44A2 SLC6A8 SMG1 SMS SNAP25 SNRPB SNRPD1 SNRPE SNRPG SPCS2 SRD5A3 SRR STXBP1 TALDO1 TECR TK1 TOMM5 TUBA1B TYMS UCK1 VBP1 VKORC1 XPO1 XRN1

Column: 12967_2023_4211_MOESM7_ESM.xlsx-MSMB_metab_UMAP_DEG-Cluster_3
Genes (316): AASDHPPT ACSL3 ACSL4 ACTB ACYP2 ADH5 ADO AGPAT5 AGPS AKR1A1 AKR1B1 AKT1 ALDH2 ALDH3A2 ALDOA ALG5 ALG8 ASNS ATP5F1A AZIN1 B3GAT1 B3GAT2 B4GALT2 BSG BUD23 CALM1 CALM2 CALM3 CASC3 CCNC CCT7 CDK8 CDS2 CERK CERS5 CHKA CHST12 CLOCK CMPK1 CNOT2 CNOT4 CNOT6 CNOT7 CREBBP CROT CSAD CSGALNACT2 CSNK1G2 CYC1 DCK DCP1A DCP2 DDX6 DGKB DNMT1 DPM1 EBP ECI1 ECI2 EEF1A1 EIF2S1 EIF3E EIF4A1 EIF4B EIF5 ELOVL4 ENO2 EPRS1 ETF1 EXOSC1 EXOSC6 EXOSC8 FADS2 FAU FBXL3 FBXW2 FDPS FTH1 G6PC3 GALNT1 GFPT1 GLCE GLUD1 GLUL GMPS GNAI1 GNAI2 GNAO1 GNAS GNB1 GNB2 GNB3 GNB5 GNG2 GNG4 GNG5 GNG7 GNPAT GPAA1 GPAM GPC2 GPC6 GPD2 GPX1 GPX4 GRPEL1 GSTP1 GUK1 GUSB HADHA HAGH HDAC3 HEXA HIF1A HK1 HNRNPD HSPB1 HSPD1 IDH1 IDH3B IDS IMPA1 IMPDH1 IPMK LDHA LMAN1 LPIN2 LSM5 LSM6 LYPLA1 MAPDA MARCKS MAT2A ME2 MED10 MED27 MED30 MED4 MED6 MGAT4A MGAT4B MGAT5 MGST2 MGST3 MIF MLEC MTMR2 MTMR4 NCBP2 NCOA1 NFYB NME4 NOP56 NT5C3A NUP107 ODC1 OSBP PAFAH1B1 PAFAH1B2 PAICS PAIP1 PANK3 PDE1C PDE4B PDIA3 PDK2 PFDN2 PFDN4 PGAM1 PGAP1 PGLS PGM2L1 PGP PHYH PIGH PIGT PIGX PIK3CA PIK3R1 PIP4K2A PIP4K2B PKM PLA2G12A PLCB1 PLD3 PLIN2 PMPCA PMPCB PMVK POLE4 POLR1D POLR1E POLR2B POLR2J3 POLR2L POLR3H PPAT PPM1L PPP1CA PPP1CB PPP2CB PPP2R1A PRKACB PRKAR1A PRKAR2A PRKAR2B PSAP PSMA2 PSMA3 PSMA4 PSMB1 PSMB4 PSMB5 PSMB7 PSMC2 PSMC6 PSMD12 PSMD6 PSME2 PTEN PYGM RAE1 RAP1A RDH10 RDH11 RFK RORA RPL10A RPL13A RPL15 RPL17 RPL18A RPL19 RPL21 RPL22 RPL23 RPL24 RPL26 RPL26L1 RPL27A RPL30 RPL31 RPL35 RPL37 RPL38 RPL4 RPL7 RPL7A RPL9 RPLP1 RPN2 RPS10 RPS11 RPS14 RPS15 RPS17 RPS18 RPS19 RPS2 RPS24 RPS26 RPS27 RPS29 RPS3A RPS4Y1 RPS5 RPS6 SAR1B SAT1 SEPHS1 SIN3B SLC16A1 SLC25A4 SLC25A6 SMARCD3 SMG1 SMS SNRPB SNRPD3 SPCS1 SPCS2 SQLE SRM SRP72 SRP9 SSR1 SSR2 STK11 STXBP1 SUMF2 TBCA TBCC TECR TIMM13 TIMM17A TIMM44 TIMM8B TOMM20 TOMM7 TPI1 TRMT11 TUBA1C TUBB2A TUBB2B TXN TXNDC12 TXNRD1 TYMS UGCG UPF2 UPF3B UROS USP11 VAMP2 VKORC1 XRN2

Column: 12967_2023_4211_MOESM7_ESM.xlsx-MSMB_metab_UMAP_DEG-Cluster_4
Genes (231): ACAD8 ACER3 ACHE ACO2 ACSL3 ACTB ADCY1 ADH5 AHCYL1 AKR1B1 AKT1 ALDH3A2 ALDH9A1 ALDOA ARF1 ASAH1 ASNS ASS1 ATP5F1B B4GALT3 BLVRB BPGM BPNT1 BSG BUD23 CA4 CBR1 CCT6A CHRM3 CHST12 CMAS CMPK1 CNOT6 COASY COMT CROT CTSA DCK DCP2 DGKB DHFR DPM1 ECHS1 EEF1A1 EIF2B1 EIF2S2 EIF2S3 EIF3E EIF3F EIF3I EIF4B EIF4E EIF4EBP1 ENO2 ENOPH1 EPHX1 EPRS1 FADS1 FBXL5 FH FHIT G6PC3 GALNT1 GATM GFPT2 GGPS1 GGT7 GLUL GNAI1 GNAI2 GNAO1 GNAQ GNAS GNB3 GNB5 GNG5 GNPAT GNPDA1 GNPDA2 GOT1 GPAA1 GPC2 GPC6 GRPEL1 GSTA4 GSTK1 GSTO1 GSTP1 GUK1 GUSB HIF1A HK1 HMGCS1 HSD17B12 HSPA1B HSPA8 HSPA9 HSPB1 IDH1 IDH3B IMPDH1 ISYNA1 ITPA KHSRP LAP3 LPCAT1 LPGAT1 LSM6 MAPK14 MARCKS MBOAT2 MDH2 MGLL MGST3 MIF MINPP1 MLEC MMAB MTHFD2 NCBP2 NCOR2 NME3 NT5C3A NUDT9 NUP42 NUP50 OAZ2 ODC1 P4HB PAFAH1B1 PANK3 PAPSS1 PDE1C PDIA3 PFDN5 PGAM1 PGK1 PGM2L1 PHGDH PHPT1 PKM PLD3 PMM1 PNPLA8 POLD2 POLR2C POLR2J POLR2L POLR3F PPAT PPP2R1A PRKAG2 PRKAR2B PSAP PSAT1 PSMA1 PSMA2 PSMB5 PSMC2 PSMC3 PSMD11 PSMD2 PSMD3 PSMD7 PSME2 PSPH PTEN PYCR1 RDH11 RNPS1 RORA RPL11 RPL14 RPL18 RPL27A RPL29 RPL36 RPL36A RPL5 RPL7A RPLP2 RPN2 RPS10 RPS13 RPS18 RPS23 RPS26 RPS4Y1 RRM1 SAT1 SEC11A SEC23A SEC61G SEMA6D SHMT2 SLC16A4 SLC25A17 SLC25A4 SMARCD3 SMG1 SMS SNRPE SRP68 SRP72 SRP9 SUMF2 TALDO1 TBCC TEAD1 TIMM17A TOMM40 TOMM7 TPI1 TRMT11 TUBA1A TUBA1C TUBB2A TUBB2B TUBB4B TUSC3 TYMS UCK1 UGCG UGDH UPF2 UROS VBP1 WDR77 XPO1 XRN2 YWHAB

Column: 12967_2023_4211_MOESM7_ESM.xlsx-MSMB_metab_UMAP_DEG-Cluster_5
Genes (336): ACAA2 ACADM ACADVL ACAT2 ACSL3 ACTB ADCY1 ADI1 AHCYL1 AK3 AKR1B1 AKT1 ALDH9A1 ALDOA ALG5 ALG8 AMD1 ANP32A ARF1 ASNS ATP5F1A AZIN1 B3GAT2 BPGM BSG BUD23 CA4 CALM2 CANX CCNC CCT2 CCT3 CCT5 CCT6A CDK19 CDO1 CDS2 CERK CERS5 CERT1 CHRM3 CHST12 CKB CLOCK CMAS CMPK1 CNDP2 CNOT2 CNOT4 CNOT6 CNOT7 COASY COX17 CROT CTNNB1 DAD1 DCP1A DCP2 DEGS1 DGKB DHFR DLD DNMT1 DNMT3A DPM1 DPM3 DTYMK DUT EEF1D EIF1AX EIF2B1 EIF2B2 EIF2S1 EIF2S2 EIF3A EIF3B EIF3F EIF3J EIF4A1 EIF4B EIF4G1 EIF4H EIF5 EIF5A EIF5B ELAVL1 ELOVL4 ELOVL5 ENO2 ENOPH1 EP300 ETNK1 EXOSC8 EXOSC9 FADS1 FBXL5 FBXW2 FBXW5 FH GALNT1 GALNT11 GANAB GART GGCT GGPS1 GLO1 GLUL GMPS GNAQ GNAS GNB1 GNB3 GNB5 GNG5 GNPDA1 GNPDA2 GPC2 GPC6 GPHN GSTA4 GSTO1 GUSB HDAC3 HEXA HIBCH HIF1A HNRNPD HPRT1 HSPA1B HSPA9 HSPD1 IDH1 IDH3B IDH3G IMPDH1 IVD KDSR KHSRP LDHA LGMN LMAN1 LPCAT1 LPGAT1 LPIN2 LSM4 LSM5 LSM6 LTA4H LYPLA1 MAGOH MAN1A2 MAPDA MAPK14 MBOAT2 MDH2 MED10 MED13L MED19 MED30 MED4 MED6 MGLL MGST2 MIF MLEC MMUT MSMO1 MTHFD2L MTMR4 MTX2 NAMPT NCBP2 NCOA1 NCOA6 NCOR1 NCOR2 NFYB NME1 NME7 NOP56 NT5C3A NUP107 NUP42 NUP50 NUP54 NUP62 NUP93 ODC1 P4HB PAFAH1B1 PAICS PAIP1 PANK3 PAPSS1 PAX6 PDIA3 PFDN1 PFDN4 PGM2L1 PIGH PIGT PIK3R3 PKM PLA2G12A PMPCA PMPCB PNPLA8 POLD2 POLE3 POLE4 POLR2B POLR2D POLR2E POLR2J3 POLR2K POLR2L PPP2CA PPP2CB PPP2R2A PRDX6 PRKAG2 PRKAR2A PRKAR2B PSMA2 PSMA3 PSMA4 PSMA7 PSMB5 PSMC1 PSMC2 PSMC4 PSMC6 PSMD1 PSMD11 PSMD12 PSMD14 PSMD2 PSMD6 PSPH PTEN PTGES2 QDPR RAE1 RANBP2 RBM8A RDH11 RFK RNPS1 RORA RPL10 RPL11 RPL12 RPL13 RPL13A RPL14 RPL17 RPL19 RPL23A RPL27A RPL30 RPL31 RPL32 RPL38 RPLP2 RPN1 RPN2 RPS13 RPS16 RPS20 RPS21 RPS24 RPS25 RPS26 RPS29 RPS4X RPS4Y1 RPS6 SCP2 SDHB SDHC SDHD SEC11C SEC31A SEC61G SIN3A SLC16A1 SLC25A11 SLC6A8 SMARCD3 SMG1 SNAP25 SNRPB SNRPE SNRPF SNRPG SPCS1 SPCS2 SPCS3 SQLE SRP19 SRP54 SRP68 SRP9 SSR3 STXBP1 SUCLA2 TBCC TCP1 TEAD1 TGS1 TIMM17A TIMM44 TKT TOMM20 TOMM40 TOMM5 TPI1 TPR TRMT11 TUBA1B TUBB2B TUBB4B TXN TXNDC12 TYMS UGCG UPF2 UPF3B VAPA VAPB VCAN VDAC1 XPO1 XRN1 XRN2 YWHAB

Column: 12967_2023_4211_MOESM7_ESM.xlsx-MSMB_metab_UMAP_DEG-Cluster_6
Genes (155): ACLY ACYP1 ADI1 ADSS2 AGPAT5 AKR1B1 ALDH9A1 ATP5F1A ATP5F1B ATP5MC1 BLVRB BSG CA4 CALM2 CALM3 CBR3 CCT4 CCT5 CCT7 CDK19 CERT1 CHRM3 CHST12 CNOT4 CRAT CSAD DCP2 DECR1 DTYMK ECI2 EEF1A1 EEF2 EIF2S3 EIF3B EIF4A1 EIF4B EIF4E EIF5B ELOVL4 ELOVL5 EP300 EXOSC5 EXOSC8 FDFT1 FH GEMIN2 GNB3 GNB4 GNB5 GOT1 GPC2 GPHN GPX4 GSTM3 GSTO1 GSTP1 HADH HEXA HMMR HSPA8 HYI IMPDH1 KDSR LBR LDHA LDHB LONP2 LPCAT1 LSM3 LSM5 MAPK14 MARCKS MBOAT2 MDH1 MED25 MED30 MLX MTHFD2L MTMR4 NCOR2 NME3 NT5C3A NUP35 NUP37 NUP62 PFDN5 PGAP1 PHGDH PHKB PHYH PIGK PIK3R1 PIK3R3 PKM PLD3 PMPCA POLD2 POLR2I POLR2J3 POLR2L POLR3GL PPP1CC PPP2R5D PRKAG2 PRMT5 PSMA4 PSMB5 PSMD10 PSME2 PSPH RANBP2 RBM8A RORA RPL41 RPS4Y1 RRM1 RRM2 SAT1 SAT2 SEC61A2 SEPHS1 SLC25A6 SLC6A8 SMARCD3 SMG1 SMS SNAP25 SNRPG SNUPN SORD SQLE SRP14 STXBP1 TECR TIMM10 TIMM44 TIMM9 TKT TPI1 TRMT11 TUBA1B TUBB2A TUBB4B TUBB6 TXN TXNDC12 TYMS UGCG UPF2 UPF3A VAMP2 VBP1 VKORC1 WDR77 XPO1

Column: 12967_2023_4211_MOESM7_ESM.xlsx-MSMB_metab_UMAP_DEG-Cluster_7
Genes (658): AACS AADAT AASDHPPT ABCA1 ABCC5 ABCC8 ACAA1 ACACA ACAD8 ACADVL ACER3 ACLY ACO1 ACO2 ACOX1 ACSL3 ACSL4 ACTB ACYP2 ADCY1 ADCY6 ADH5 ADK ADO ADSS2 AGL AGPAT1 AGPAT3 AGPAT4 AGPAT5 AGPS AHCYL1 AK3 AKR1B1 AKR1C1 AKT1 ALAD ALAS1 ALDH2 ALDH3A2 ALDH5A1 ALDH6A1 ALDH7A1 ALG10B ALG13 AP3M1 APRT ARF1 ARF3 ATP5F1A AUH AZIN1 B3GAT1 B4GALT2 B4GALT4 B4GALT6 B4GALT7 BSG CA4 CACNA1A CACNB3 CALM1 CALM2 CALM3 CALR CANT1 CANX CASC3 CCNC CCT2 CDIPT CDK19 CDK8 CDS2 CEPT1 CERK CERS2 CERS5 CERS6 CERT1 CES2 CHKA CHPT1 CHRM3 CHST12 CKB CLOCK CMPK1 CNOT10 CNOT2 CNOT3 CNOT4 CNOT6 CNOT9 COMT COX15 CREBBP CRLS1 CS CSAD CSGALNACT2 CSNK1G2 CTNNB1 CTPS1 CYC1 DAD1 DBT DCK DCP1A DCP2 DCTD DDX20 DDX6 DEGS1 DGKB DGKD DGKE DGKG DGKZ DIS3 DLAT DNMT1 DNMT3A DPM1 DPYD DSE EBP ECI1 ECI2 EDEM3 EIF1AX EIF2B1 EIF2B3 EIF2B4 EIF2B5 EIF2S1 EIF2S3 EIF3A EIF3B EIF3E EIF3H EIF3I EIF3K EIF4A2 EIF4A3 EIF4B EIF4G1 EIF4H EIF5B ELAVL1 ELOVL2 ELOVL4 ELOVL5 ENO1 ENO2 ENOPH1 EP300 ESRRA ETF1 ETNK1 EXOSC1 EXOSC2 EXOSC6 EXOSC9 FADS1 FADS2 FAR1 FASN FBXL3 FBXL5 FBXW2 FBXW4 FBXW5 FBXW7 FDFT1 FH FHIT FPGS FUT8 FXN GAA GALE GALK2 GALNT1 GALNT11 GALNT17 GALNT2 GANAB GART GATM GBA2 GCAT GCDH GCLC GFPT1 GFPT2 GGCX GLCE GLS GLUD1 GLUL GMPR2 GMPS GNA11 GNAI1 GNAI2 GNAO1 GNAQ GNAS GNB1 GNB2 GNB3 GNB5 GNE GNG2 GNG4 GNG5 GNG7 GNPDA1 GNPDA2 GNS GPAA1 GPAM GPC1 GPC2 GPCPD1 GPD2 GPHN GPI GPT2 GRHPR GRPEL1 GSTK1 GXYLT1 GXYLT2 HACL1 HADHA HAGH HDAC3 HIBCH HIF1A HK1 HMGCR HMGCS1 HNRNPD HS2ST1 HS6ST1 HSD17B12 HSD17B4 HSPA9 HSPD1 HYAL2 IDH1 IDH2 IDH3B IDI1 IDS IMPA1 IMPDH1 INPP4A IPMK IQGAP1 IVD KDSR KHSRP KIF13A L2HGDH LAP3 LBR LCLAT1 LDHA LONP2 LPCAT1 LPCAT3 LPGAT1 LPIN1 LPIN2 LSM5 LSM6 LTA4H LYPLA1 MAN1A2 MAN1B1 MAPK11 MAPK14 MAPKAPK2 MARCKS MAT2A MBOAT2 MCCC2 MCFD2 ME2 ME3 MED1 MED13L MED14 MED15 MED17 MED19 MED22 MED23 MED24 MED27 MED29 MED30 METTL2B METTL6 MGAT1 MGAT4A MGAT4B MGAT5 MGST2 MGST3 MIF MINPP1 MLEC MLX MMUT MRI1 MSMO1 MTHFD1 MTHFD2L MTHFR MTMR2 MTMR3 MTMR4 MTMR6 MTOR NAGK NAMPT NANS NCBP1 NCBP2 NCOA1 NCOA2 NCOA6 NCOR1 NCOR2 NEU1 NFYB NIT2 NME3 NME4 NME7 NMNAT3 NNT NT5C NT5C2 NUDT5 NUDT9 NUP107 NUP133 NUP153 NUP155 NUP188 NUP214 NUP35 NUP42 NUP50 NUP54 NUP62 NUP85 NUP88 OAT OCRL ODC1 OGDH OSBP P4HB PABPC1 PAFAH1B1 PAFAH1B2 PAICS PAIP1 PANK3 PAPSS1 PARN PATL1 PAX6 PCCA PCCB PDE1C PDE3B PDE4B PDE4D PDE7A PDHA1 PDHX PDIA3 PDK2 PDP1 PDPR PDXK PFDN4 PFDN5 PFKL PGAM1 PGAP1 PGLS PGM3 PGP PGS1 PHAX PHKB PHKG2 PHPT1 PHYH PI4KA PI4KB PIGF PIGG PIGS PIGT PIGX PIK3C2A PIK3C3 PIK3CA PIK3R1 PIK3R3 PIKFYVE PIP4K2A PIP4K2B PIP5K1A PIP5K1C PISD PITPNB PKM PLA2G12A PLCB1 PLCE1 PLCG1 PLD3 PLIN2 PMPCA PMPCB PNPLA8 PNPT1 POLA1 POLD3 POLE POLE4 POLR1D POLR1E POLR2A POLR2B POLR2D POLR2J3 POLR2K POLR2L POLR3A POLR3D POLR3H POM121 PPARA PPAT PPM1L PPP1CB PPP2CB PPP2R1B PPP2R2A PPP2R5D PRDX6 PRIM1 PRIM2 PRKAA1 PRKACA PRKACB PRKAG2 PRKAR1A PRKAR2A PRKAR2B PRKCSH PSAP PSMA2 PSMA4 PSMA6 PSMB1 PSMB4 PSMB5 PSMB6 PSMB7 PSMC3 PSMC5 PSMC6 PSMD1 PSMD11 PSMD12 PSMD3 PSME4 PTEN PYCR2 PYGM RAE1 RANBP2 RAP1A RAP1B RDH10 RFK RNPS1 RORA RPL10 RPL10A RPL11 RPL13A RPL15 RPL17 RPL18A RPL21 RPL26 RPL27A RPL28 RPL29 RPL3 RPL31 RPL32 RPL34 RPL35 RPL35A RPL36 RPL39 RPL4 RPL41 RPL6 RPL7 RPL8 RPLP0 RPLP2 RPN2 RPS13 RPS14 RPS15 RPS15A RPS16 RPS17 RPS18 RPS19 RPS2 RPS20 RPS23 RPS24 RPS27 RPS27A RPS28 RPS29 RPS3 RPS4X RPS5 RPS6 RPS8 RPS9 RRM2B SACM1L SAMM50 SAR1B SAT2 SC5D SDHA SEC23A SEC24B SEC24C SEC31A SEC61A1 SEC61A2 SEC61G SEH1L SELENOI SEMA6D SEPHS1 SGMS1 SGPL1 SIN3A SIN3B SLC16A1 SLC16A4 SLC25A1 SLC25A12 SLC25A16 SLC25A4 SLC25A5 SLC25A6 SLC44A1 SLC44A2 SLC46A1 SLC6A8 SMG1 SMG5 SMG6 SMG7 SMPD3 SMPD4 SMS SNRPB SNRPD2 SNRPD3 SNRPE SNUPN SPCS3 SPHK2 SPTLC1 SPTLC2 SREBF2 SRM SRP54 SRP68 SRP72 SSR1 SSR3 ST3GAL1 ST3GAL2 ST3GAL6 ST6GAL1 ST8SIA3 STK11 STT3A STXBP1 SULT1A1 SUMF2 SYNJ1 TBCD TBL1XR1 TEAD1 TECR TGS1 TIMM13 TIMM23B TM7SF2 TNPO1 TOMM20 TOMM22 TOMM40 TOMM5 TOMM70 TPI1 TPR TRMT11 TUBA1A TUBA1B TUBA1C TUBB2A TUBB2B TUBB4B TUSC3 TXN TXNRD1 UAP1 UGGT1 UGGT2 UGP2 UPF2 UPF3A UROS VAMP2 VAPB VCAN XPO1 XRN1 YWHAZ ZFP36

Column: 12967_2023_4211_MOESM7_ESM.xlsx-MSMB_metab_UMAP_DEG-Cluster_8
Genes (479): AASDHPPT ACAA2 ACADM ACADVL ACAT1 ACO2 ACOX1 ACP1 ACSL3 ACTB ACYP1 ADCY1 ADH5 ADI1 ADSL AGPAT1 AK1 AK2 AK3 AKR1A1 AKR1B1 ALDH2 ALDH3A2 ALDH6A1 ALDH7A1 ALDH9A1 ALDOA ALG5 ALG8 ANP32A APIP ARF3 ASAH1 ASNS ATP5F1A ATP5F1B ATP5MC1 AZIN1 B3GAT2 B4GALT3 BLVRA BLVRB BPGM BSG CA4 CALM1 CALM2 CALM3 CANX CASC3 CCT4 CCT7 CDIPT CDK19 CDO1 CDS2 CERS5 CERS6 CERT1 CHRM3 CHST12 CKB CLNS1A CLOCK CMAS CNOT2 CNOT4 CNOT7 CNOT8 CNOT9 COASY COX17 CROT CSAD CYC1 DAD1 DCK DCP1A DDOST DDX6 DECR1 DEGS1 DGKB DGUOK DHPS DLD DNAJC19 DPM1 DPM2 DPM3 DTYMK DUT ECHS1 ECI2 EEF1A1 EEF1B2 EEF2 EIF1AX EIF2B3 EIF2B4 EIF2S1 EIF3A EIF3B EIF3E EIF3F EIF3H EIF3I EIF3J EIF4A2 EIF4A3 EIF4B EIF4E EIF5 EIF5B ELOVL4 ENO2 ENOPH1 ETNK1 EXOSC1 EXOSC3 EXOSC7 EXOSC8 FADS1 FAU FBXL5 FBXW2 FBXW7 FDPS FTH1 G6PC3 GANAB GAPDH GGCT GGPS1 GLO1 GLUL GMPR2 GNAI1 GNAO1 GNAS GNB1 GNB2 GNB3 GNB5 GNG2 GNG5 GNPAT GNPDA1 GNPDA2 GPAA1 GPC2 GPC6 GPHN GPX4 GRHPR GSPT2 GSTA4 GSTM3 GSTO1 GSTP1 HADH HADHA HADHB HAGH HDAC3 HEXA HIBCH HMOX2 HPRT1 HSD17B10 HSD17B12 HSPA1B HSPA8 HSPA9 HSPB1 HYAL2 IDH1 IDH2 IDH3G IDS ISYNA1 KDSR KHSRP LBR LCMT1 LGMN LMAN1 LONP2 LPCAT1 LPIN2 LSM1 LSM2 LSM3 LSM4 LSM5 LSM6 LYPLA1 MAPDA MAPK14 MARCKS MAT2B MCFD2 MCTS1 MDH1 MED10 MED13L MED17 MED19 MED21 MED27 MED30 MED31 MED4 MED6 MED7 MGST2 MGST3 MLEC MMAB MMUT MOCS2 MTHFD2L MTMR4 MTX1 MTX2 NAGK NANS NCBP2 NCOR1 NCOR2 NFYB NME3 NOP56 NT5C NT5C3A NUDT5 NUDT9 NUP107 NUP42 NUP50 NUP62 OAZ1 OAZ2 ODC1 PAFAH1B1 PAFAH1B2 PAFAH1B3 PAICS PAIP1 PAPSS1 PDE1C PDE6D PDHB PDIA3 PDK2 PFDN1 PFDN2 PFDN5 PFDN6 PGAM1 PGAP1 PGD PGK1 PGLS PGM2L1 PHAX PHKB PHPT1 PIGC PIGF PIGH PIGT PIK3R1 PIK3R3 PIP4K2A PKM PLA2G12A PLD3 PMVK PNPLA8 POLD3 POLE3 POLE4 POLR1D POLR2B POLR2C POLR2E POLR2F POLR2G POLR2H POLR2I POLR2J POLR2J3 POLR2K POLR2L POLR3GL PPCS PPP1CA PPP1CB PPP1CC PPP2CA PPP2CB PPP2R1A PPP2R2A PRIM1 PRKACB PRKAR1A PRKAR2A PRKAR2B PSAP PSMA1 PSMA2 PSMA3 PSMA4 PSMA7 PSMB1 PSMB2 PSMB3 PSMB5 PSMB6 PSMB7 PSMC1 PSMC2 PSMC3 PSMC4 PSMC5 PSMC6 PSMD10 PSMD11 PSMD12 PSMD13 PSMD14 PSMD2 PSMD3 PSMD4 PSMD6 PSMD7 PSMD8 PSME1 PSME2 PSPH PTGES2 QDPR RANBP2 RBM8A RDH11 RFK RNPS1 RPIA RPL12 RPL13 RPL13A RPL14 RPL18 RPL18A RPL19 RPL21 RPL23 RPL24 RPL26L1 RPL28 RPL29 RPL3 RPL34 RPL37 RPL4 RPL41 RPL5 RPL6 RPL7 RPL7A RPL8 RPL9 RPLP0 RPLP1 RPN1 RPN2 RPS10 RPS11 RPS12 RPS16 RPS18 RPS19 RPS2 RPS21 RPS23 RPS24 RPS25 RPS27 RPS29 RPS3A RPS4X RPS4Y1 RPS7 RPS8 RPSA RRM1 SAT1 SAT2 SCP2 SDHA SDHB SDHC SDHD SEC11C SEC23A SEC31A SEC61B SEC61G SIN3A SLC25A11 SLC25A17 SLC25A4 SLC6A8 SMS SNAP25 SNRPD1 SNRPG SPCS1 SPCS2 SRP14 SRP19 SRP54 SRP72 SRP9 SSR1 SSR2 SSR4 STXBP1 SUCLA2 SUMF2 TALDO1 TBCA TBCB TBCC TBL1XR1 TECR TGS1 THTPA TIMM10 TIMM17A TIMM17B TIMM8B TIMM9 TKT TNPO1 TOMM20 TOMM22 TOMM40 TOMM5 TOMM7 TPI1 TUBA1A TUBA1B TUBA1C TUBB2A TUBB2B TUBB4B TUSC3 TXN TXNDC12 UCK1 UGCG UGP2 UMPS UPF2 UPF3A UPF3B UROD UROS USP11 VAMP2 VAPA VBP1 VDAC1 XPO1 XRN1 YWHAB YWHAZ
